Paper: PMC7036814
Source: Rummagene, which extracts columns of genes from supplementary tables. Genes are given as human symbols even where the study used another organism, and not in the table's order.

Column: ijms-21-00994.nxml--Antigen
Genes (6): CRX, RPSA, TJP1, PTK2, KIAA0319L, MITF
